Paper: PMC3292626
Source: Rummagene, which extracts columns of genes from supplementary tables. Genes are given as human symbols even where the study used another organism, and not in the table's order.

Column: v1.xml-Table_2-Figure
Genes (6): RPS15, RPS16, RPS17, RPS18, RPS19, RPS20
